Paper: PMC12866291 (part 1 of 2)
Gene lists read by software from the paper's tables and supplementary files (Rummagene). Names were converted to human gene symbols, whatever the organism studied; row order is not kept.

Column: 12916_2025_Article_4605.nxml-Table_2-TXA_interaction_table
Genes (5): GABBR2 GABRA1 GABRA2 GABRA5 GAD1

Column: 12916_2025_4605_MOESM1_ESM.xlsx-ChEMBL-Symbol
Genes (206): ACP1 ACP3 ACSL1 ACSL3 ACSL4 ACSL5 ACSL6 ADSS2 AGPAT1 AGPAT2 AKR1C1 AKR1C2 ALAD ALKBH1 ALOX12 ALOX15 ALOX15B ALOX5 ANP32A ANP32B APEH ASAH1 ASIC1 ASIC3 BCAT1 BCAT2 BCKDHB CD22 CD33 CD36 CHIA CRABP1 CRABP2 CYP26A1 CYP26B1 CYP2J2 CYP4A11 CYP4F11 CYP4F2 CYP4F3 DAO DDC DHX29 DNASE2 EIF4EBP1 ELOVL1 ELOVL2 ELOVL3 ELOVL4 ELOVL5 ELOVL6 ELOVL7 FA2H FAAH FAAH2 FABP1 FABP2 FABP3 FABP4 FABP5 FABP6 FABP7 FABP9 FADS1 FADS2 FASN FFAR1 FFAR2 FFAR3 FFAR4 FGF1 FOLH1 FURIN GAA GABARAP GABARAPL1 GABARAPL2 GABBR1 GABBR2 GABRA1 GABRA2 GABRA3 GABRA4 GABRA5 GABRA6 GABRB1 GABRB2 GABRB3 GABRD GABRR1 GABRR2 GAD1 GAD2 GBA1 GBA2 GBA3 GCN1 GIGYF2 GLB1 GOT2 GPAT3 GPAT4 GPBAR1 GPR31 GPR35 GPRC5A GPRC5B GPRC5C GRIK1 GRIK2 GRIK3 GRIK5 GSTO1 GSTO2 HAAO HAO2 HCAR1 HCAR2 HCAR3 HMMR HPD IL4I1 KAT2A KCNK17 KCNK3 KCNK4 KCNK5 KCNK9 LIPA LPAR1 LPAR2 LPAR3 LPAR4 LPAR5 LPAR6 LY6E MAN2B1 MDH1 MEP1A MEP1B NAAA NAALAD2 NCOR2 NMNAT1 NR1H4 OAT ORM1 ORM2 PANK1 PANK2 PANK3 PARK7 PCBP1 PCSK6 PIPOX PLAAT4 PPIP5K1 PPIP5K2 PRAP1 PRDX6 RARA RARB RARG RPLP2 RXRA RXRB RXRG SCD SIAE SIGLEC10 SIGLEC14 SIGLEC15 SIGLEC7 SIGLEC8 SIGLEC9 SLC10A1 SLC10A2 SLC17A5 SLC1A1 SLC1A2 SLC1A3 SLC1A4 SLC1A5 SLC22A9 SLC23A1 SLC23A2 SLC27A1 SLC27A2 SLC27A4 SLC27A5 SLC36A1 SLC43A1 SLC6A14 SLC6A15 SLC7A11 SLC7A3 SLC7A5 SLC7A8 SMPD1 TACC3 TAOK1 TAOK2 TAOK3 TYRP1 UGT2B4 WDHD1

Column: 12916_2025_4605_MOESM1_ESM.xlsx-STITCH-node1
Genes (10): ACVRL1 ASRGL1 ENG F3 FOXH1 HOGA1 KLKB1 PLAT PLG SERPING1

Column: 12916_2025_4605_MOESM1_ESM.xlsx-STITCH-node2
Genes (5): ENG KLKB1 PLAT PLG SERPING1

Column: 12916_2025_4605_MOESM1_ESM.xlsx-SwissTargetPrediction-列1
Genes (94): ADORA3 AKR1B10 ALOX5 ANPEP AR BCHE CACNA2D1 CDC25A CDC25C CDC45 CES1 CPB1 CPB2 CPN1 CYP19A1 ENPEP EPHX1 EPHX2 FABP2 FABP3 FABP4 FABP5 FFAR1 FOLH1 FUCA1 G6PD GABBR1 GPBAR1 GRIA2 GRIA4 GRIK1 GRIK2 GRIK5 GRM1 GRM2 GRM3 GRM4 GRM5 GRM6 GRM7 GRM8 GSTK1 HAO1 HDAC6 HDAC8 HSD11B1 HSD11B2 HSD17B3 HTR1A HTR2A HTR2B KDM2A KDM4C KISS1R KMO KYNU LTA4H NPC1L1 NR1H4 NR3C1 PAOX PEPD PHF8 PLA2G10 PLA2G2C PLG POLB PPARA PPARD PTGER2 PTGER3 PTGER4 PTGES PTGFR PTPN1 PTPRA PTPRC RNPEP SERPINA6 SHBG SLC15A1 SLC1A1 SLC1A2 SLC22A6 SLC6A11 SLC6A12 SLC6A13 SLC7A5 SPHK1 SRD5A2 TBXAS1 TH UGT2B7 VDR

Column: 12916_2025_4605_MOESM2_ESM.xlsx-Sheet1-Symbol
Genes (257): ACP1 ACP3 ACSL1 ACSL3 ACSL4 ACSL5 ACSL6 ACVRL1 ADORA3 ADSS2 AGPAT1 AGPAT2 AKR1B10 AKR1C1 AKR1C2 ALAD ALKBH1 ALOX12 ALOX15 ALOX15B ALOX5 ANP32A ANP32B ANPEP APEH AR ASAH1 ASIC1 ASIC3 ASRGL1 BCAT1 BCAT2 BCKDHB CACNA2D1 CD22 CD33 CD36 CDC25A CDC45 CHIA CPB1 CPB2 CPN1 CRABP1 CRABP2 CYP19A1 CYP26A1 CYP26B1 CYP2J2 CYP4A11 CYP4F11 CYP4F2 CYP4F3 DAO DDC DHX29 DNASE2 EIF4EBP1 ELOVL1 ELOVL2 ELOVL3 ELOVL4 ELOVL5 ELOVL6 ELOVL7 ENG ENPEP F3 FA2H FAAH FAAH2 FABP1 FABP2 FABP3 FABP4 FABP5 FABP6 FABP7 FABP9 FADS1 FADS2 FASN FFAR1 FFAR2 FFAR3 FFAR4 FGF1 FNTA FNTB FOLH1 FOXH1 FURIN G6PD GAA GABARAP GABARAPL1 GABARAPL2 GABBR1 GABBR2 GABRA1 GABRA2 GABRA3 GABRA4 GABRA5 GABRA6 GABRB1 GABRB2 GABRB3 GABRD GABRR1 GABRR2 GAD1 GAD2 GBA1 GBA2 GBA3 GCN1 GIGYF2 GLB1 GOT2 GPAT3 GPAT4 GPBAR1 GPR31 GPR35 GPRC5A GPRC5B GPRC5C GRIK1 GRIK2 GRIK3 GRIK5 GRM1 GRM5 GRM8 GSTO1 GSTO2 HAAO HAO2 HCAR1 HCAR2 HCAR3 HMMR HOGA1 HPD HSD11B1 HSD11B2 HSD17B3 IL4I1 KAT2A KCNK17 KCNK3 KCNK4 KCNK5 KCNK9 KDM2A KISS1R KLKB1 LIPA LPAR1 LPAR2 LPAR3 LPAR4 LPAR5 LPAR6 LTA4H LY6E MAN2B1 MDH1 MEP1A MEP1B NAAA NAALAD2 NCOR2 NMNAT1 NPC1L1 NR1H4 OAT ORM1 ORM2 PANK1 PANK2 PANK3 PAOX PARK7 PCBP1 PCSK6 PEPD PHF8 PIPOX PLAAT4 PLAT PLG POLB PPARA PPARD PPIP5K1 PPIP5K2 PRAP1 PRDX6 PTPRC RARA RARB RARG RNPEP RPLP2 RXRA RXRB RXRG SCD SERPINA6 SERPING1 SHBG SIAE SIGLEC10 SIGLEC14 SIGLEC15 SIGLEC7 SIGLEC8 SIGLEC9 SLC10A1 SLC10A2 SLC17A5 SLC1A1 SLC1A2 SLC1A3 SLC1A4 SLC1A5 SLC22A6 SLC22A9 SLC23A1 SLC23A2 SLC27A1 SLC27A2 SLC27A4 SLC27A5 SLC36A1 SLC43A1 SLC6A12 SLC6A14 SLC6A15 SLC7A11 SLC7A3 SLC7A5 SLC7A8 SMPD1 SPHK1 SRD5A2 TACC3 TAOK1 TAOK2 TAOK3 TYRP1 UGT2B4 UGT2B7 VDR WDHD1

Column: 12916_2025_4605_MOESM3_ESM.xlsx-GeneCards-Gene_Symbol
Genes (1944): AAAS AARS1 AARS2 AASS ABAT ABCA1 ABCA2 ABCA5 ABCA7 ABCB1 ABCB7 ABCC6 ABCC8 ABCC9 ABCD1 ABCD3 ABHD12 ACAD9 ACADM ACADS ACADSB ACADVL ACER3 ACMSD ACO2 ACOT7 ACOX1 ACSF3 ACSL4 ACTB ACTG1 ACTL6B ACVR1 ACVRL1 ACY1 ADA2 ADAM22 ADAR ADARB1 ADAT3 ADCY5 ADD1 ADD3 ADGRG1 ADGRL1 ADGRV1 ADK ADNP ADPRS ADRA2B ADSL AFF2 AFF3 AFG2A AFG2B AFG3L2 AGA AGGF1 AGK AGL AGO1 AGRN AGTR2 AHI1 AHSG AIFM1 AIMP1 AIMP2 AKT1 AKT2 AKT3 ALAD ALDH18A1 ALDH1B1 ALDH3A2 ALDH4A1 ALDH5A1 ALDH7A1 ALDOB ALG1 ALG11 ALG12 ALG13 ALG14 ALG2 ALG3 ALG6 ALG8 ALG9 ALKBH8 ALMS1 ALPL ALS2 ALX4 AMACR AMER1 AMPD2 AMT ANK2 ANK3 ANKH ANKLE2 ANKRD11 ANO10 ANO3 ANO4 ANOS1 AP1G1 AP1S2 AP2M1 AP3B2 AP3D1 AP4B1 AP4E1 AP4M1 AP4S1 AP5Z1 APC2 APOB APOE APP APTX AQP2 ARCN1 ARF1 ARF3 ARFGEF1 ARFGEF2 ARG1 ARHGAP31 ARHGEF15 ARHGEF6 ARHGEF9 ARID1A ARID1B ARID2 ARL13B ARMC9 ARNT2 ARSA ARV1 ARVCF ARX ASAH1 ASCL1 ASH1L ASL ASNS ASPA ASPM ASPNAT ASS1 ASTN1 ASTN2 ASXL1 ASXL2 ASXL3 ATAD1 ATAD3A ATIC ATL1 ATM ATN1 ATP13A2 ATP1A1 ATP1A2 ATP1A3 ATP2A2 ATP2B1 ATP2B3 ATP5F1A ATP5F1E ATP5PO ATP6AP1 ATP6AP2 ATP6V0A1 ATP6V0A2 ATP6V0C ATP6V1A ATP6V1B2 ATP7A ATP7B ATP8A2 ATP9A ATPAF2 ATR ATRIP ATRX ATXN1 ATXN10 AUH AUTS2 AVPR2 B3GALNT2 B3GLCT B4GALT1 B4GAT1 B9D1 BAP1 BCAP31 BCKDHA BCKDHB BCKDK BCL11A BCL11B BCOR BCR BCS1L BDNF BICD2 BLOC1S1 BLTP1 BMP2 BMP4 BOLA3 BPNT2 BPTF BRAF BRAT1 BRCC3 BRD4 BRWD3 BSCL2 BSN BTD BUB1 BUB1B BUB3 C12orf57 C19orf12 C2orf69 CA8 CABP4 CACNA1A CACNA1B CACNA1C CACNA1D CACNA1E CACNA1G CACNA1H CACNA1I CACNA2D1 CACNA2D2 CACNB4 CACNG2 CAD CALM1 CALM2 CALM3 CAMK2A CAMK2B CAMK2D CAMKMT CAMSAP1 CAMTA1 CAPRIN1 CARD9 CARS2 CASK CASR CBL CBS CC2D1A CC2D2A CCBE1 CCDC22 CCDC88A CCDC88C CCM2 CCND2 CCNQ CCR1 CD96 CDC42 CDC42BPB CDH11 CDH15 CDK10 CDK19 CDK5 CDK5RAP2 CDK6 CDKL5 CDKN1C CDON CELF2 CELF4 CENPE CEP104 CEP120 CEP128 CEP135 CEP152 CEP164 CEP290 CEP41 CEP57 CEP63 CEP85L CERS1 CERS2 CERT1 CHAMP1 CHAT CHCHD10 CHD2 CHD4 CHD5 CHD7 CHD8 CHKA CHKB CHL1 CHMP2B CHRNA1 CHRNA2 CHRNA4 CHRNA7 CHRNB1 CHRNB2 CHRNE CIC CILK1 CIT CKAP2L CLCF1 CLCN2 CLCN3 CLCN4 CLCNKA CLCNKB CLDN16 CLDN5 CLEC7A CLIC2 CLIP1 CLMP CLN3 CLN5 CLN6 CLN8 CLP1 CLPB CLPP CLTC CNKSR1 CNKSR2 CNNM2 CNOT3 CNOT9 CNPY3 CNTN2 CNTN4 CNTNAP2 COA3 COA5 COA7 COA8 COASY COG1 COG2 COG3 COG4 COG5 COG6 COG7 COG8 COL13A1 COL18A1 COL25A1 COL4A1 COL4A2 COL6A2 COL6A3 COLGALT1 COMT COPB2 COQ2 COQ4 COQ6 COQ7 COQ8A COQ8B COQ9 COX10 COX11 COX14 COX15 COX20 COX4I2 COX6B1 COX7B COX8A COXFA4 CP CPA6 CPAP CPLANE1 CPLX1 CPOX CPS1 CPSF3 CPT1A CPT2 CRADD CRB2 CRBN CREBBP CRELD1 CRH CRHR1 CRIPTO CRKL CRLF1 CRPPA CSF1R CSMD1 CSNK1G1 CSNK2A1 CSNK2B CSPP1 CSTB CTBP1 CTC1 CTCF CTLA4 CTNNA2 CTNNB1 CTNND2 CTR9 CTSA CTSD CTSF CTU2 CUL3 CUL4B CUX1 CUX2 CXCR4 CYC1 CYFIP2 CYP27A1 CYP27B1 CYP2C9 CYP2R1 CYP2U1 D2HGDH DAG1 DALRD3 DARS1 DARS2 DBH DBT DCC DCHS1 DCX DDC DDHD2 DDOST DDX3X DEAF1 DEGS1 DENND2B DENND5A DENND5B DEPDC5 DES DGKD DGUOK DHCR24 DHCR7 DHDDS DHFR DHFR2 DHODH DHPS DHX16 DHX30 DIAPH1 DIP2B DIS3L2 DISP1 DKC1 DLAT DLD DLG1 DLG2 DLG3 DLG4 DLGAP2 DLL1 DLL4 DMBX1 DMD DMXL2 DNA2 DNAJC19 DNAJC5 DNAJC6 DNASE1L3 DNM1 DNM1L DNM2 DNM3 DNMT1 DNMT3A DOCK3 DOCK6 DOCK7 DOCK8 DOLK DPAGT1 DPH5 DPM1 DPM2 DPM3 DPYD DPYS DROSHA DSC2 DSCAM DSP DTYMK DUSP6 DVL1 DYNC1H1 DYRK1A EARS2 EBP ECE1 ECHS1 ECM1 EDC3 EDNRB EEF1A2 EEF2 EFHC1 EFHC2 EFTUD2 EGF EHHADH EHMT1 EIF2AK2 EIF2AK3 EIF2B1 EIF2B2 EIF2B3 EIF2B4 EIF2B5 EIF2S3 EIF3F EIF4A2 EIF4E ELMO2 ELOVL4 ELP2 ELP4 EMC1 EMC10 EMG1 EML1 EMX2 EN2 ENG ENTPD1 EOGT EP300 EPB41L1 EPG5 EPM2A ERBB4 ERCC1 ERCC2 ERCC3 ERCC4 ERCC5 ERCC6 ERCC8 ERF ERLIN2 ERMARD ESAM ESCO2 ETFA ETFB ETFDH ETHE1 EXOC6B EXOC7 EXOSC3 EXOSC8 EXT2 EXTL3 EZH2 EZR FA2H FADD FAM111A FAM50A FAR1 FARS2 FAS FASN FASTKD2 FAT4 FBP1 FBXL3 FBXL4 FBXO11 FBXO28 FBXO31 FCSK FDFT1 FDXR FGD1 FGF12 FGF13 FGF14 FGF17 FGF23 FGF8 FGFR1 FGFR2 FGFR3 FGFRL1 FH FHL1 FIG4 FKRP FKTN FLI1 FLII FLNA FLNB FLRT3 FLVCR1 FLVCR2 FMN2 FMR1 FOLR1 FOXG1 FOXH1 FOXP1 FOXP2 FOXRED1 FRG1 FRMD5 FRMPD4 FRRS1L FTCD FTL FTO FTSJ1 FUCA1 FUT8 FXN FXYD2 FZR1 G6PC1 GAA GABBR1 GABBR2 GABRA1 GABRA2 GABRA3 GABRA5 GABRA6 GABRB1 GABRB2 GABRB3 GABRD GABRE GABRG2 GABRG3 GABRQ GABRR1 GABRR3 GAD1 GAL GALC GALNT2 GALT GAMT GAS1 GATA3 GATA6 GATAD2B GATM GBA1 GBA2 GBE1 GCDH GCH1 GCK GCM2 GCSH GDAP1 GDF1 GDF2 GDI1 GDNF GFAP GFER GFM1 GFM2 GJA1 GJC2 GK GLB1 GLDC GLI2 GLI3 GLRA1 GLRA2 GLRB GLRX5 GLS GLUD1 GLUL GLYCTK GM2A GMPPA GMPPB GNA11 GNAI1 GNAO1 GNAQ GNAS GNB1 GNB5 GNE GNPTAB GNPTG GNRH1 GNS GOLGA2 GOSR2 GOT2 GP1BB GPAA1 GPC3 GPC4 GPHN GPR161 GPSM2 GPT2 GRIA2 GRIA3 GRIA4 GRID2 GRIK2 GRIN1 GRIN2A GRIN2B GRIN2D GRIN3A GRIN3B GRIP1 GRM1 GRM7 GRM8 GRN GSPT2 GSS GTPBP2 GTPBP3 GUCY1A1 GUF1 GUSB GYS1 GYS2 H3-3A H3-3B HACE1 HADH HAL HARS2 HAX1 HCCS HCFC1 HCN1 HCN2 HCN4 HDAC1 HDAC4 HDAC8 HEATR5B HECTD4 HECW2 HEPACAM HERC1 HERC2 HESX1 HEXA HEXB HGSNAT HIBCH HIC1 HID1 HIP1 HIRA HIVEP2 HK1 HLA-B HLA-DPB1 HLA-DQB1 HLCS HMBS HMGCL HMGCS2 HNRNPDL HNRNPH2 HNRNPL HNRNPR HNRNPU HOXA1 HPD HPDL HPRT1 HRAS HSD17B10 HSD17B3 HSD17B4 HSPB1 HSPD1 HTR1A HTRA1 HTRA2 HTT HUWE1 HYCC1 HYLS1 IARS1 IARS2 IBA57 IDH1 IDH2 IDS IDUA IER3IP1 IFIH1 IFT140 IFT54 IGBP1 IGF1 IGF1R IKBKG IL10 IL12A IL12B IL12RB2 IL17F IL17RA IL1RAPL1 IL23R IL27RA INO80 INPP4A INPP5E INPP5K INS INSR INVS IQCB1 IQSEC1 IQSEC2 IRF2BPL ISCU ITGB6 ITPA ITPR1 IVD JAKMIP1 JAM3 JMJD1C JRK KANK1 KANSL1 KARS1 KAT5 KAT6A KAT6B KAT8 KATNB1 KATNIP KCNA1 KCNA2 KCNA3 KCNA4 KCNAB1 KCNAB2 KCNB1 KCNB2 KCNC1 KCNC2 KCNC3 KCND2 KCND3 KCNH1 KCNH2 KCNH5 KCNH8 KCNIP1 KCNJ1 KCNJ10 KCNJ11 KCNJ13 KCNJ2 KCNJ6 KCNK4 KCNK9 KCNMA1 KCNQ1 KCNQ2 KCNQ3 KCNQ5 KCNT1 KCNT2 KCNV2 KCTD17 KCTD3 KCTD7 KDM2B KDM5B KDM5C KDM6A KDM6B KIAA0586 KIAA0753 KIAA1217 KIF11 KIF1A KIF1C KIF2A KIF4A KIF5A KIF5C KIF7 KIFBP KIRREL3 KISS1 KLF13 KLF8 KLHL15 KLHL20 KLHL7 KLLN KLRC4 KMT2A KMT2C KMT2D KMT2E KPNA7 KPTN KRAS KRIT1 KRT83 L1CAM L2HGDH LAGE3 LAMA1 LAMA2 LAMB1 LAMC3 LAMP2 LARGE1 LARS1 LARS2 LAS1L LBR LETM1 LGI1 LGI4 LHX1 LIAS LIG4 LINS1 LIPT1 LIPT2 LMAN2L LMBRD1 LMBRD2 LMNB1 LMNB2 LNPK LOC102724428 LONP1 LRFN2 LRP1 LRP2 LRP4 LRP5 LRPPRC LRRC37A2 LSS LYRM7 LYST MACF1 MADD MAF MAFB MAG MAGEL2 MAGI2 MAGT1 MAN1B1 MAN2B1 MANBA MAOA MAP2K1 MAP2K2 MAPK1 MAPK10 MAPK3 MAPK8IP1 MAPK8IP2 MAPK8IP3 MAPRE2 MAPT MARCHF6 MARS1 MARS2 MAST1 MAST3 MAST4 MATN4 MBD5 MBOAT7 MBTPS2 MC2R MCCC1 MCCC2 MCEE MCM4 MCOLN1 MCPH1 MCTP2 MDH2 ME2 MECP2 MED11 MED12 MED13L MED17 MED23 MED25 MED27 MEF2C MEFV MEGF10 MEIS2 METTL23 MFF MFN2 MFSD2A MFSD8 MGAT2 MGME1 MGP MICAL1 MICU1 MID1 MID2 MINPP1 MIPEP MKS1 MLC1 MLLT3 MLX MLYCD MMAA MMAB MMACHC MMADHC MMUT MN1 MOCS1 MOCS2 MOGS MPC1 MPDU1 MPDZ MPI MPP7 MPV17 MRAP MRI1 MRPL44 MRPS16 MRPS22 MRPS7 MSX2 MT-CO3 MT-CYB MT-ND4 MT-ND5 MTFMT MTHFR MTHFS MTM1 MTO1 MTOR MTPAP MTR MTRFR MTRR MUSK MVK MYCN MYH1 MYH3 MYO5A MYO7B MYO9A MYOCD MYT1L NAA10 NAA15 NACC1 NADK2 NAGA NAGLU NAGS NALCN NANS NAPB NARS1 NARS2 NAXE NBAS NBEA NCDN NDE1 NDN NDP NDST1 NDUFA1 NDUFA10 NDUFA11 NDUFA12 NDUFA13 NDUFA2 NDUFA9 NDUFAF1 NDUFAF2 NDUFAF3 NDUFAF4 NDUFAF5 NDUFAF6 NDUFB11 NDUFB3 NDUFB9 NDUFS1 NDUFS2 NDUFS3 NDUFS4 NDUFS6 NDUFS7 NDUFS8 NDUFV1 NDUFV2 NECAP1 NECTIN1 NEDD4L NEK9 NELFA NEU1 NEUROD2 NEXMIF NF1 NFIA NFIX NFU1 NGLY1 NHEJ1 NHLRC1 NHS NID1 NIN NIPA1 NIPA2 NIPBL NKX2-1 NLGN1 NLGN3 NLGN4X NLRP3 NMNAT1 NNT NODAL NOL3 NONO NOP56 NOTCH3 NPAP1 NPC1 NPC2 NPHP1 NPHP3 NPHP4 NPRL2 NPRL3 NR2F1 NR4A2 NRAS NRROS NRXN1 NRXN2 NRXN3 NSD1 NSD2 NSDHL NSF NSRP1 NSUN2 NTNG1 NTRK2 NUBPL NUP107 NUP214 NUS1 OCLN OCRL OFD1 OGDHL OGT OPA1 OPA3 OPHN1 OSGEP OTC OTUD6B OTUD7A OTX2 OXR1 P4HTM PABPC1 PACS1 PACS2 PAFAH1B1 PAH PAK1 PAK3 PANK2 PARK7 PARP6 PARS2 PAX2 PAX6 PC PCCA PCCB PCDH12 PCDH19 PCDH7 PCDHB4 PCDHGC4 PCK1 PCLO PCNT PCYT2 PDCD10 PDE10A PDE4D PDE6D PDGFB PDGFRB PDHA1 PDHB PDHX PDP1 PDSS1 PDSS2 PDYN PET100 PEX1 PEX10 PEX11B PEX12 PEX13 PEX14 PEX16 PEX19 PEX2 PEX26 PEX3 PEX5 PEX6 PEX7 PGAP1 PGAP2 PGAP3 PGK1 PGM1 PGM2L1 PHACTR1 PHC1 PHF21A PHF6 PHF8 PHGDH PHIP PHOX2B PI4KA PIBF1 PIDD1 PIEZO2 PIGA PIGB PIGC PIGG PIGH PIGK PIGL PIGM PIGN PIGO PIGP PIGQ PIGS PIGT PIGU PIGV PIGW PIGX PIGY PIK3AP1 PIK3CA PIK3R2 PINK1 PIP5K1C PLA2G6 PLAA PLAGL1 PLCB1 PLEKHG2 PLK1 PLK4 PLP1 PLPBP PLXNA1 PLXND1 PMM2 PMPCA PMPCB PNKD PNKP PNPLA6 PNPLA8 PNPO PNPT1 PODXL POGZ POLA1 POLG POLG2 POLGARF POLR3A POLR3B POMGNT1 POMGNT2 POMK POMT1 POMT2 PORCN POU1F1 PPFIBP1 PPIL1 PPM1B PPM1D PPM1K PPOX PPP1R15B PPP1R3C PPP1R3F PPP2CA PPP2R1A PPP2R2B PPP2R5D PPP3CA PPT1 PQBP1 PRDM8 PRDX1 PREPL PRF1 PRICKLE1 PRICKLE2 PRIMA1 PRKAR1A PRKCG PRKDC PRKN PRKRA PRMT7 PRNP PRODH PROP1 PRPF8 PRPS1 PRRT2 PRSS12 PRTN3 PRUNE1 PSAP PSAT1 PSEN1 PSEN2 PSPH PTCD3 PTCH1 PTCHD1 PTEN PTF1A PTH PTPN11 PTPN22 PTPN23 PTPRD PTS PUM1 PURA PUS1 PYCR2 PYGL PYGM QARS1 QDPR QRICH1 RAB11A RAB11B RAB18 RAB27A RAB39B RAB3GAP1 RAB3GAP2 RAB5C RAC1 RAC3 RAD21 RAF1 RAI1 RALA RALGAPA1 RANBP2 RAP1A RAP1B RAPGEF2 RAPSN RARS1 RARS2 RASA1 RBBP8 RBFOX1 RBFOX3 RBM10 RBM8A RBPJ RECQL4 REEP1 RELN RERE RFC1 RFT1 RHEB RHOBTB2 RILP RLBP1 RLIM RMND1 RNASEH2A RNASEH2B RNASEH2C RNASET2 RNF113A RNF125 RNF13 RNF135 RNF2 RNF216 ROBO1 ROBO3 ROGDI RORA RORB RPGRIP1L RPH3A RPIA RPL10 RPS6KA3 RREB1 RRM2B RTN4IP1 RTTN RUBCN RUSC2 RXYLT1 RYR1 RYR2 RYR3 SACS SAMD12 SAMD9 SAMHD1 SARS1 SARS2 SASS6 SATB1 SATB2 SC5D SCAF4 SCAMP5 SCARB2 SCN10A SCN11A SCN1A SCN1B SCN2A SCN3A SCN3B SCN4A SCN5A SCN7A SCN8A SCN9A SCNM1 SCO1 SCO2 SDCCAG8 SDHA SDHAF1 SDHB SDHC SEC24C SEC24D SELENOI SEMA6B SEPSECS SERAC1 SERPINI1 SETBP1 SETD1A SETD1B SETD2 SETD5 SETX SGCE SGSH SH2B1 SHANK1 SHANK2 SHANK3 SHH SHOC2 SHQ1 SHROOM4 SIK1 SIN3A SIX3 SKI SLC12A1 SLC12A2 SLC12A3 SLC12A5 SLC12A6 SLC13A5 SLC16A1 SLC16A2 SLC17A5 SLC18A2 SLC19A2 SLC19A3 SLC1A1 SLC1A2 SLC1A3 SLC1A4 SLC20A2 SLC22A5 SLC25A1 SLC25A10 SLC25A12 SLC25A13 SLC25A15 SLC25A19 SLC25A20 SLC25A22 SLC25A3 SLC25A4 SLC25A42 SLC26A1 SLC2A1 SLC31A1 SLC32A1 SLC33A1 SLC35A1 SLC35A2 SLC35A3 SLC35C1 SLC37A4 SLC38A3 SLC39A8 SLC45A1 SLC46A1 SLC4A10 SLC52A2 SLC5A7 SLC6A1 SLC6A17 SLC6A19 SLC6A3 SLC6A4 SLC6A5 SLC6A8 SLC6A9 SLC7A6OS SLC9A1 SLC9A6 SLC9A9 SMAD2 SMAD4 SMARCA2 SMARCA4 SMARCB1 SMARCC2 SMARCE1 SMC1A SMC3 SMCHD1 SMG9 SMPD1 SMS SNAP25 SNAP29 SNCA SNF8 SNIP1 SNRPN SNX10 SNX14 SNX27 SOBP SON SOS1 SOX10 SOX11 SOX17 SOX2 SOX3 SOX5 SPAST SPG11 SPG21 SPG7 SPINK5 SPR SPRED1 SPRY4 SPTAN1 SPTBN1 SPTBN2 SPTBN4 SQSTM1 SRCAP SRD5A3 SRPX2 SSR4 SSTR5 ST3GAL3 ST3GAL5 ST7 ST8SIA2 STAG1 STAMBP STAR STARD7 STARD9 STIL STRADA STUB1 STX11 STX16 STX1A STX1B STXBP1 STXBP2 STYXL1 SUCLA2 SUCLG1 SUCO SUFU SUMF1 SUOX SURF1 SV2A SYN1 SYN2 SYNCRIP SYNE1 SYNGAP1 SYNJ1 SYP SYT1 SYT14 SYT2 SZT2 TAC3 TACO1 TACR3 TAF1 TAF2 TAF8 TAFAZZIN TANC2 TANGO2 TARDBP TARS2 TAT TBC1D20 TBC1D24 TBC1D2B TBC1D7 TBCD TBCE TBCK TBK1 TBL1XR1 TBR1 TBX1 TBX18 TBX19 TCF4 TCIRG1 TCTN1 TCTN2 TCTN3 TDP2 TECPR2 TECR TEFM TELO2 TET3 TFAP2A TFCP2 TFE3 TGDS TGIF1 TGM6 TH THAP11 TIAM1 TIMM50 TIMM8A TIMMDC1 TK2 TMEM106B TMEM126A TMEM126B TMEM138 TMEM165 TMEM216 TMEM222 TMEM231 TMEM237 TMEM63B TMEM67 TMEM70 TMLHE TMTC3 TMX2 TNK2 TNPO2 TNRC6A TOE1 TP53RK TPK1 TPP1 TPRKB TRA2B TRAF3IP2 TRAF7 TRAK1 TRAPPC11 TRAPPC12 TRAPPC4 TRAPPC6B TRAPPC9 TRDN TREM2 TREX1 TRIM8 TRIO TRIP12 TRIP13 TRIT1 TRMT10A TRMU TRNT1 TRPM3 TRPM6 TRPS1 TRRAP TSC1 TSC2 TSEN15 TSEN2 TSEN34 TSEN54 TSFM TSHR TSPAN7 TTC19 TTC21B TTI2 TTPA TTR TUBA1A TUBA3E TUBA8 TUBB TUBB2A TUBB2B TUBB3 TUBB4A TUBG1 TUBGCP2 TUBGCP4 TUBGCP6 TUFM TUSC3 TWIST1 TWNK TXN2 TXNRD1 TYMP TYROBP U2AF2 UBA5 UBAC2 UBAP2L UBB UBE2A UBE3A UBE3B UBQLN2 UBR1 UBR7 UBTF UCP2 UFC1 UFD1 UFM1 UFSP2 UGDH UGP2 UMPS UNC13D UNC80 UPB1 UPF3B UQCC2 UQCC3 UQCRB UQCRC2 UQCRQ UROC1 USP18 USP27X USP7 USP9X VAMP1 VAMP2 VANGL1 VARS1 VARS2 VCP VDR VLDLR VMA22 VPS11 VPS13A VPS13B VPS50 VPS53 VRK1 VRK2 WAC WARS2 WASF1 WASHC4 WASHC5 WDFY3 WDR19 WDR26 WDR37 WDR45 WDR45B WDR62 WDR73 WDR81 WFS1 WNK3 WWOX XK XPA XPC XPNPEP3 XPR1 XRCC1 YAP1 YARS2 YEATS2 YIF1B YIPF5 YWHAE YWHAG YY1 ZBTB18 ZBTB20 ZBTB47 ZC3H14 ZC4H2 ZDHHC15 ZDHHC9 ZEB2 ZFP57 ZFYVE26 ZFYVE27 ZIC2 ZMIZ1 ZMYM2 ZMYM3 ZMYND11 ZMYND12 ZNF142 ZNF335 ZNF41 ZNF423 ZNF592 ZNF674 ZNF711 ZNF81 ZNFX1 ZNHIT3 ZSWIM6
